Paper: PMC13681844
Gene lists read by software from the paper's tables and supplementary files (Rummagene). Names were converted to human gene symbols, whatever the organism studied; row order is not kept.

Column: 42523_2026_602_MOESM1_ESM.docx-0-Genes
Genes (16): SP7, OCLN, ACP5, IL6, RUNX2, TNFRSF11B, COL1A1, TNFRSF11A, TJP1, VDR, TNFSF11, NFATC1, ALPL, MMP9, BMP2, SLC8A1
